Paper: PMC2623292
Gene lists read by software from the paper's tables and supplementary files (Rummagene). Names were converted to human gene symbols, whatever the organism studied; row order is not kept.

Column: cin-6-0463.nxml--Node_name
Caption: decrease. The rank score of those nodes mentioned in this paper are tabulated in **Table 1**  Node centrality ranking of actor and semiotic nodes in Ge′CTGFCOL6A1COX17CDKN2ACYR61CXCR4DLDGGA3IPO7MAPK1MIRN18AMIRN148AMIRN148BMIRN217MIRN375MMP17NDUFB5NDUFS1PSMB9RANRPL6RPL9RPL14RPL15RPL31TGFB1UBE2CGO:0050672GO:0051538GO:0051881
Genes (22): CCN1, CCN2, CDKN2A, COL6A1, COX17, CXCR4, DLD, GGA3, IPO7, MAPK1, MMP17, NDUFB5, NDUFS1, PSMB9, RAN, RPL14, RPL15, RPL31, RPL6, RPL9, TGFB1, UBE2C
